Paper: PMC11989983
Source: Rummagene, which extracts columns of genes from supplementary tables. Genes are given as human symbols even where the study used another organism, and not in the table's order.

Column: ijms-26-03419.nxml-Table_2-Relation_to_CpG_Context
Genes (45): GRIK1, LIMD1, RESP18, SMTNL2, DGKI, CYB5R2, HSPB2, EYA3, TARM1, SYNE1, TTLL11, SACK1A, INAVA, CFAP210, GLB1L, TEKT5, TRIM14, BAIAP2L2, CMTM8, ANK3, SLC51A, ADAMTS7, MYO3B, TMEM63B, ERICH5, MAG, BMP7, ADCY5, ARAP1, ARHGAP44, EDARADD, ADAP1, HOXC11, PLCH2, GLRA1, TMEM67, RPH3AL, LMTK3, KLK9, TFIP11, PCDHB2, ARID1B, MUCL3, ADGRB1, GALNT13

Column: ijms-26-03419.nxml-Table_3-Gene_ID
Genes (5): CMTM8, GLRA1, ADAP1, TMEM63B, GRIK1

Column: ijms-26-03419.nxml-Table_4-Gene_ID
Genes (5): SYNE1, MYO3B, RPH3AL, SACK1A, SMTNL2

Column: ijms-26-03419.nxml-Table_5-Relation_to_Gene_Structure
Genes (10): KLF16, ISOC2, DNMT3B, ADAMTS2, GLB1L, NAALAD2, TRIM40, FRK, SNAPC2, ATG16L2
